Paper: PMC2886049
Gene lists read by software from the paper's tables and supplementary files (Rummagene). Names were converted to human gene symbols, whatever the organism studied; row order is not kept.

Column: 1471-2199-11-39.nxml--Gene_Name; 1471-2199-11-39.nxml--Target_Gene
Caption: ensure specificity. Gene accession numbers as well as primer sequences are listed in Table **5**  Primer sequences of eight reference genes used in the validation studyB2MGAPDHACTBHPRT1YWHAZ18SRP IIUBC
Genes (6): ACTB B2M GAPDH HPRT1 UBC YWHAZ
